Source: Rummagene, which extracts columns of genes from supplementary tables. Genes are given as human symbols even where the study used another organism, and not in the table's order.

Genes (13): CCL20 IL6 AZU1 KLK6 IL17C PI3 IGFBP1 FABP2 CD40LG OSM CEACAM8 CCL17 CCL7
Column: main.nxml-Table_7-Assay

Paper: PMC11367549
